Paper: PMC7519976
Gene lists read by software from the paper's tables and supplementary files (Rummagene). Names were converted to human gene symbols, whatever the organism studied; row order is not kept.

Column: SCI2020-7416493.nxml--CD_antigens
Caption: were not detected in our flow cytometric analysis, as shown in Figure 5 and **Table 3**  FACS analysis of surface marker expression on SF-MSCs at passage 3CD24CD29CD34CD44CD45CD73CD90CD105CD117CD146CD147OCT-4
Genes (10): BSG CD24 CD34 CD44 ITGB1 KIT MCAM NT5E PTPRC THY1
